Paper: PMC8415302
Gene lists read by software from the paper's tables and supplementary files (Rummagene). Names were converted to human gene symbols, whatever the organism studied; row order is not kept.

Column: Table_1.XLSX-Table_S1-Thyroid_cancer
Caption: Click here for additional data file
Genes (18): FOXE1, HABP2, HEMGN, HRAS, MBIP, MINPP1, NCBP1, NDUFA13, NKX2-1, NRAS, NRG1, NTRK1, RET, SRGAP1, TMOD1, TTF1, TTF2, XPA

Column: Table_1.XLSX-Table_S1-Lung_cancer
Caption: Click here for additional data file
Genes (38): APOM, BAG6, BPTF, BRAF, BRCA2, BTNL2, CASP8, CHEK2, CHRNA3, CHRNA5, CHRNB4, CLPTM1L, CYP2A6, DCBLD1, DLC1, DLEC1, EGFR, ERBB2, ERCC6, FASLG, FRY, IRF1, KRAS, MAP3K8, MIPEP, MSH5, MTMR3, PIK3CA, PPP2R1B, PRKN, PSMA4, RASSF1, RB1, ROS1, SLC67A1, TERT, TP63, VTI1A

Column: Table_1.XLSX-Table_S1-Breast_cancer
Caption: Click here for additional data file
Genes (134): ABHD8, ACRV1, ACTL7A, ADAM29, AKT1, ANKLE1, AP4B1, ARHGEF5, ARRDC3, ASIP, ATM, BABAM1, BACH1, BARD1, BCL2L15, BRCA2, BRIP1, CASP8, CCDC15, CCDC88C, CCND1, CDCA7, CDH1, CDKN2A, CDKN2B, CDS1, CDYL2, CFL1, CHEK1, CHEK2, CHST9, COX11, DCLRE1B, DLX1, DLX2, DNAJC1, EBF1, ECHDC1, EIF2S2, ELL, EMID1, ERBB4, ESR1, EWSR1, FEZ1, FGF19, FGF3, FGF4, FGFR2, FOXQ1, FTO, HEPACAM, HEPN1, HIPK1, HMMR, HNF4G, HYLS1, ISYNA1, ITPR1, KCNH7, KCNN4, KLF4, KRAS, LGR6, LRRN2, LSP1, LTO1, LYPD5, MAP3K1, MDM4, METAP1D, MLLT10, MRTFA, MUS81, MYC, MYEOV, N4BP2L1, N4BP2L2, NOBOX, NQO2, NRIP1, NTN4, OVOL1, PALB2, PATE1, PATE2, PATE3, PATE4, PAX9, PDE4D, PEX14, PHB1, PIK3C2B, PIK3CA, PKNOX2, PPM1D, PRC1, PRLR, PTHLH, PTPN22, PTPN7, RAB3C, RAD23B, RAD51, RAD51B, RAD54L, RALY, RANBP9, RB1CC1, RHBDD3, RNF146, ROBO4, SLC25A21, SLC37A2, SLC4A7, SLC67A1, SNX32, SSBP4, STT3A, TAB2, TCF7L2, TERT, TET2, TGFBR2, TMEM218, TOX3, TP53, TSG101, UBE2T, XRCC3, ZC3H11A, ZMIZ1, ZNF283, ZNF365

Column: Table_1.XLSX-Table_S1-Bladder_cancer
Caption: Click here for additional data file
Genes (24): ACTRT3, APOBEC3A, CBX6, CCNE1, CLK3, CYP1A2, FGFR3, GSTM1, HRAS, JAG1, KRAS, LRRC34, LSP1, MYC, MYNN, NAT2, PSCA, RB1, SLBP, SLC14A1, TACC3, TERT, TMEM129, TP63

Column: Table_1.XLSX-Table_S1-Cervical_cancer
Caption: Click here for additional data file
Genes (6): EXOC1, FGFR3, GSDMB, HLA-DQA1, HLA-DRB1, MICA

Column: Table_1.XLSX-Table_S1-Colorectal_cancer
Caption: Click here for additional data file
Genes (60): ABCC2, ATF1, B9D2, BMP4, CATSPER3, CCND2, CD9, CDH1, CDKN1A, CTNNB1, DIP2B, DUSP10, EIF3H, EPCAM, FADS1, FADS2, FEN1, FGF23, FGF6, FSTL5, GALNT12, GATA3, GREM1, HAO1, LAMA5, MLH1, MLH3, MSH2, MSH6, MUTYH, MYC, MYNN, MYRF, NABP1, NAF1, NKX2-3, NXN, PARP11, PCBD2, PITX1, PLCB1, PLEKHG6, PMS2, POLD1, POLD3, POLE, PTGDR, RAD51AP1, RHPN2, SCG5, SHROOM2, SLC22A3, SLC25A28, SMAD7, TCF7L2, TGFB1, TGFBR2, TNFRSF1A, VTI1A, ZMIZ1

Column: Table_1.XLSX-Table_S1-Esophageal_cancer
Caption: Click here for additional data file
Genes (23): ACAD10, ADH1B, ADH6, ALDH2, ANP32A, ASCC1, BRAP, CSNK1A1, CTHRC1, DCC, DLC1, DLEC1, FEZ1, LZTS1, MSR1, PDE4D, PLCE1, RNF6, RPL6, RUNX1, TGFBR2, UNC5CL, WWOX

Column: Table_1.XLSX-Table_S1-Esophageal_cancer_squamous_cell
Caption: Click here for additional data file
Genes (18): ASCC1, CHEK2, CTHRC1, DCC, DLC1, DLEC1, FEZ1, HAP1, HEATR3, LZTS1, MSR1, PTPN2, RNF6, SMG6, ST6GAL1, TGFBR2, WWOX, XBP1

Column: Table_1.XLSX-Table_S1-Ovarian_cancer
Caption: Click here for additional data file
Genes (37): ACACA, AKT1, ARHGAP23, BNC2, BRIP1, CDH1, CHMP4C, CNTLN, CTNNB1, DDX52, DNAJC1, DUSP14, FABP12, FABP4, FABP5, GPR179, HNF1B, HOXD1, HOXD3, IMPA1, MLLT10, MRPL45, MYC, NEBL, OPCML, PIK3CA, PMP2, PRKN, SKIDA1, SLC10A5, SNX16, SOCS7, SYNRG, TADA2A, TBC1D3, TBC1D3F, ZFAND1

Column: Table_1.XLSX-Table_S1-Pancreatic_cancer
Caption: Click here for additional data file
Genes (68): ABO, ADAMTS13, ADAT1, AP1B1, BACH1, BCAR1, BRCA1, BRCA2, BRD9, CCDC117, CDKN2A, CDX2, CFDP1, CHEK2, CHST5, CHST6, CLPTM1L, COPG2, CTRB1, CTRB2, DAB2, EMID1, EWSR1, FA2H, FLT3, GABARAPL2, GAS2L1, GSX1, HSCB, KARS1, KLF12, KLF14, KLF5, KRAS, KREMEN1, LDHD, LPCAT1, MKLN1, NKD2, NR5A2, PALB2, PALLD, PAN3, PDX1, PRLHR, RASL10A, RHBDD3, SLC12A7, SLC6A18, SLC6A19, SLC6A3, SMAD4, STK11, TAFA5, TERT, TFF1, TMEM170A, TMEM231, TP53, TRIP13, TSGA13, TTC28, URAD, WDR59, XBP1, ZDHHC11, ZFP1, ZNRF3

Column: Table_1.XLSX-Table_S1-Prostate_cancer
Caption: Click here for additional data file
Genes (246): ABCB5, ABHD16B, ABI3, ACTN1, ACTR1A, ADAM15, ADAR, ADNP, ADRM1, AFG1L, AFM, AFP, AGER, AGPAT1, ALB, ANKRD17, ANO7, AR, ARFRP1, ARL3, ARMC2, AS3MT, ATF6B, ATG4B, ATP6V1A, ATP9B, B4GALNT2, BIRC2, BIRC3, BOC, BOD1, BOK, BRCA2, BTNL2, C2, C4A, C4B, CABLES2, CCHCR1, CD82, CDH1, CDS1, CEACAM21, CEP57L1, CFAP44, CFB, CHEK2, CKS1B, CLDN11, CNNM2, COX18, CSAD, CUEDC2, CYP17A1, CYP21A2, CYS1, DCST1, DCST2, DDHD1, DMAC2, DNAJC5, DPM3, DTYMK, DXO, EBF2, EEF1A2, EFNA1, EFNA3, EFNA4, EHBP1, EIF4B, ELAC2, ERO1A, FARP2, FBXL15, FBXO5, FERMT2, FGF10, FKBPL, FLAD1, FOXO3, GATA5, GEMIN4, GGCX, GLOD4, GMEB2, GNGT2, GNPNAT1, GOLPH3L, GPR137C, GPR143, GPRC6A, GPSM3, GRHL1, HDLBP, HELZ2, HIP1, HLA-DQA1, HLA-DQB1, HLA-DRA, HLA-DRB1, HLA-DRB5, HNF1B, HOXB13, HRH3, HTR3B, IGF2, IGF2BP1, INS, ITGA6, KCNN3, KLF11, KLF4, KLF6, KLK3, KRT8, LAMA5, LENEP, LILRA3, LIME1, LMTK2, LRRN2, MAD1L1, MDM4, MLPH, MMP10, MMP20, MMP27, MMP7, MMP8, MRM3, MSMB, MSR1, MTG2, MTRF1L, MXI1, MYC, MYO6, NAA50, NEDD9, NELFE, NGFR, NKX3-1, NLGN3, NOL10, NOTCH4, NUDT10, NUDT11, NXN, OSBPL2, PBX2, PBXIP1, PDLIM5, PEX14, PHB1, PHLPP2, PHOSPHO1, PIK3C2B, PLEKHA6, PMVK, POU5F1B, PPDPF, PPP1R15B, PRAC1, PRPF6, PRPH, PRRT1, PSD, PSMC6, PTEN, PTK6, PYGO2, RAD23B, RAD51B, RASSF6, RFX6, RGS17, RNASEL, RNF181, RNF5, RPS21, RRM2, RTEL1, SALL3, SAMD10, SESN1, SFXN2, SHC1, SHROOM2, SIDT1, SIX1, SKIC2, SKIL, SLC22A1, SLC22A3, SLC2A4RG, SLC41A1, SLC50A1, SLC68A1, SOX9, SP8, SPICE1, SPOP, SRMS, STC2, STK25, STMN3, STYX, SUFU, TAF1B, TBL1X, TBX1, TBX5, TERT, TET2, TH, THADA, THAP4, TLCD3A, TMEM123, TMPRSS2, TNS2, TNS3, TNXB, TPD52L2, TRIM31, TRIM8, TTC9, TXNDC16, USF3, VAMP5, VAMP8, VPS53, WBP1L, WHR1, WWC3, XAGE3, YAP1, ZBTB38, ZBTB46, ZBTB7B, ZFHX3, ZFP36L1, ZGPAT, ZNF512B, ZNF652

Column: Table_1.XLSX-Table_S1-Upper_aerodigestive_tract_cancers
Caption: Click here for additional data file
Genes (6): ABRAXAS1, ADH1B, ADH7, ALDH2, AVP, HELQ
